Paper: PMC5940868
Source: Rummagene, which extracts columns of genes from supplementary tables. Genes are given as human symbols even where the study used another organism, and not in the table's order.

Column: 41598_2018_25520_MOESM1_ESM.docx-4-B
Caption: from T. magnatum was performed with PTR-TOF on selected fruiting bodies (Supplementary Information, Fig. **S1**)  Supplementary Information
Genes (6): C3 C5 C2 C4A C7 C6
